Gene lists read by software from the paper's tables and supplementary files (Rummagene). Names were converted to human gene symbols, whatever the organism studied; row order is not kept.

Genes (49): ANG, LAMB3, CTSB, EFEMP2, CAPN1, RHOA, LAMB1, PLG, VTN, CALR, FLOT1, HAS1, FMOD, RASA1, FBN1, ANGPTL6, TINAGL1, POSTN, CLU, GPC3, PARVA, CAPNS1, COL1A2, SRPX, PLOD1, RAC1, MFGE8, HAPLN4, IGFALS, PARVB, LAMA5, CD180, HAS2, LAMC1, PRDM5, PSAP, LRRN2, MMP2, TIMP2, EMID1, HSP90B1, AGRN, FBN2, PLOD3, MIA, TIE1, ITIH2, CSPG4, PRDX4
Column: ijms-25-04650.nxml-Table_2-Genes

Genes (25): ANXA2, TNFRSF11B, HTRA1, PLOD1, GPLD1, CORO1C, STRC, LGALS3BP, CHADL, POSTN, MFGE8, MACF1, PTX3, SERPINE1, S100A4, CTSC, SRPX, NID1, AGRN, CTSD, PSAP, FBN2, TLN1, CTSV, IGFBP7
Column: ijms-25-04650.nxml-Table_3-Genes

Paper: PMC11083465
